Paper: PMC6302360
Source: Rummagene, which extracts columns of genes from supplementary tables. Genes are given as human symbols even where the study used another organism, and not in the table's order.

Column: CPD-24-3143.nxml--Unnamed_1
Caption: **3**  Transcription factors selected for analysisETS1ETS2ELK4NR3C1HDAC2GABPB1TAF1ZBTB33ELK1SP1ETV6BRCA1FLI1E2F1GABPASP3EGR1KLF8SP4NRF1KLF11E2F6CNOT3KLF10ELK3ZNF580DEAF1
Genes (25): FOS, HBEGF, CXCL9, CD1C, IL15, IL10, NFKB1, CD1A, TNFSF15, TGFB1, F3, CSF1, TNFSF13, CXCL8, EGR1, CD1B, ABCA1, MMP7, CXCL10, IL1B, CD9, SOAT1, MMP1, CCL1, TNFSF14

Column: CPD-24-3143.nxml--Unnamed_3
Caption: **3**  Transcription factors selected for analysisETS1ETS2ELK4NR3C1HDAC2GABPB1TAF1ZBTB33ELK1SP1ETV6BRCA1FLI1E2F1GABPASP3EGR1KLF8SP4NRF1KLF11E2F6CNOT3KLF10ELK3ZNF580DEAF1
Genes (27): KLF8, DEAF1, NR3C1, TAF1, NRF1, SP1, CNOT3, E2F6, FLI1, KLF11, HDAC2, ZBTB33, ELK3, ETV6, ZNF580, EGR1, E2F1, GABPB1, SP3, KLF10, ETS2, SP4, ELK1, BRCA1, GABPA, ETS1, ELK4
